Source: Rummagene, which extracts columns of genes from supplementary tables. Genes are given as human symbols even where the study used another organism, and not in the table's order.

Genes (11): COL4A1 FGFR1 FGFR2 FGFR3 MSX2 NDE1 NIPBL PAFAH1B1 PRRX1 SIX3 TWIST1
Column: ijms-23-00693.nxml--OMIM_Phenotype

Paper: PMC8775466
